Paper: PMC8575685
Source: Rummagene, which extracts columns of genes from supplementary tables. Genes are given as human symbols even where the study used another organism, and not in the table's order.

Column: pore-27-1610039.nxml--Unnamed_0
Caption: The overall sensitivities of the novel markers were 89.8 and 86.**4**  Ranges of cases according to the percentage of labelled cellsSTX1MINSM1HPFSYPCGACD56
Genes (5): CGA, INSM1, NCAM1, SYP, STX1A
